Gene lists read by software from the paper's tables and supplementary files (Rummagene). Names were converted to human gene symbols, whatever the organism studied; row order is not kept.

Genes (8): C12orf57 C2 C3 C4A C5 C6 C7 C9
Column: 41467_2019_13927_MOESM7_ESM.xlsx-Supp_Fig_20b-Cell_ID
Caption: Source Data File

Paper: PMC6954204
